Paper: PMC12877938
Source: Rummagene, which extracts columns of genes from supplementary tables. Genes are given as human symbols even where the study used another organism, and not in the table's order.

Column: tlcr-15-01-12-supplementary.pdf-1-CD79A
Genes (5): CD3D, GNLY, MS4A1, NCOR2, NKG7

Column: tlcr-15-01-12-supplementary.pdf-6-ALAD
Genes (26): BPIFA2, CD93, CDH1, CDH17, CRISPLD2, CTSH, FAM3D, FGF19, FTMT, GCG, GOLM1, HAMP, HGF, ICAM5, LCT, MMP9, MORF4L1, OSM, PCYOX1, POGLUT3, PRSS27, RACGAP1, REG1B, RHOB, SCGN, VWC2

Column: tlcr-15-01-12-supplementary.pdf-7-Exposure
Genes (27): ALAD, BPIFA2, CD93, CDH1, CDH17, CRISPLD2, CTSH, FAM3D, FGF19, FTMT, GCG, GOLM1, HAMP, HGF, ICAM5, LCT, MMP9, MORF4L1, OSM, PCYOX1, POGLUT3, PRSS27, RACGAP1, REG1B, RHOB, SCGN, VWC2
